Gene lists read by software from the paper's tables and supplementary files (Rummagene). Names were converted to human gene symbols, whatever the organism studied; row order is not kept.

Genes (7): CD83, CXCL12, DLL4, IL7, KITLG, PRSS16, PSMB11
Column: 41467_2023_43456_MOESM10_ESM.xlsx-Figure_4_G-Unnamed_0; 41467_2023_43456_MOESM10_ESM.xlsx-Figure_4_L-Unnamed_0
Caption: Source data

Paper: PMC10682436
